Paper: PMC9414090
Source: Rummagene, which extracts columns of genes from supplementary tables. Genes are given as human symbols even where the study used another organism, and not in the table's order.

Column: 12864_2022_8766_MOESM4_ESM.xlsx-Table_A1-Unnamed_1
Caption: Data from other phenotype pairs (TC|SCZ, HDL|SCZ, LDL|SCZ, T2D|SCZ, FG|SCZ and FIN|SCZ) (Additional file **4**)  Additional file 4. Additional Tables
Genes (13): SLC17A4, H3C2, DGKZ, SP4, MRPL33, RBKS, SLC17A2, MLN, SLC17A3, SLC17A1, TRPS1, SLC39A8, H1-2

Column: 12864_2022_8766_MOESM4_ESM.xlsx-Table_A2-Unnamed_1
Caption: Data from other phenotype pairs (TC|SCZ, HDL|SCZ, LDL|SCZ, T2D|SCZ, FG|SCZ and FIN|SCZ) (Additional file **4**)  Additional file 4. Additional Tables
Genes (19): H2AC6, BANK1, SLC17A4, MSL2, SLC39A8, H1-2, TRPS1, SP4, TRIM38, RBKS, HFE, H1-6, SLC17A3, H1-1, MRPL33, H4C1, SLC17A2, H3C2, SLC17A1

Column: 12864_2022_8766_MOESM4_ESM.xlsx-Table_A3-Unnamed_1
Caption: Data from other phenotype pairs (TC|SCZ, HDL|SCZ, LDL|SCZ, T2D|SCZ, FG|SCZ and FIN|SCZ) (Additional file **4**)  Additional file 4. Additional Tables
Genes (18): H3C2, TRPS1, H1-6, TRIM38, SLC17A1, SLC17A2, H1-1, MRPL33, SLC39A8, H1-2, SP4, SLC17A3, RBKS, MLN, HFE, SLC17A4, H4C1, H2AC6

Column: 12864_2022_8766_MOESM4_ESM.xlsx-Table_A4-Unnamed_1
Caption: Data from other phenotype pairs (TC|SCZ, HDL|SCZ, LDL|SCZ, T2D|SCZ, FG|SCZ and FIN|SCZ) (Additional file **4**)  Additional file 4. Additional Tables
Genes (14): RBKS, SLC17A4, TRIM38, MRPL33, SLC17A1, SLC39A8, TRPS1, H1-2, BANK1, SLC17A3, H3C2, SP4, MSL2, SLC17A2

Column: 12864_2022_8766_MOESM3_ESM.xlsx-SCZ_TC-ANNOVAR
Caption: and SCZ (rg = − 0.0294), we identified 160 shared genetic variants (Additional file **3**)  Additional file 3. Additional datasets
Genes (21): H3C2, DGKZ, H2AC6, TRPS1, SLC17A4, MRPL33, HFE, H4C1, MLN, SLC17A2, TRIM38, BANK1, SLC17A3, H1-6, SLC17A1, SP4, SLC39A8, H1-1, H1-2, MSL2, RBKS

Column: 12864_2022_8766_MOESM3_ESM.xlsx-SCZ_HDL-ANNOVAR
Caption: and SCZ (rg = − 0.0294), we identified 160 shared genetic variants (Additional file **3**)  Additional file 3. Additional datasets
Genes (20): HFE, H1-2, SLC17A2, SP4, H3C2, TRIM38, TRPS1, SLC39A8, H1-1, BANK1, H2AC6, H4C1, MLN, H1-6, MSL2, RBKS, SLC17A3, MRPL33, SLC17A4, SLC17A1

Column: 12864_2022_8766_MOESM1_ESM.xlsx-Table_S4-Unnamed_5
Caption: linked to SCZ and cardiometabolic traits. We estimated local genetic covariance and correlations in **1**  Additional file 1. Supplementary Tables
Genes (120): EFCAB6, INO80E, FOXP1, SEMA6D, SATB2, DNAJC11, CAMKK2, AKAP6, KLC1, ERBB4, AKT3, PTBP2, MACROD1, SPDYA, CNOT1, ARFGAP2, POC5, SNX19, SPHKAP, CALN1, RAI1, DMXL2, SACK1B, ANKS1B, RTN4RL1, SNX4, TSNARE1, GATAD2A, PRR20B, CACNG3, ZSWIM6, MAP2K5, ACYP2, CNTN2, SGCD, NCAM1, SLC39A8, UBQLN4, OPCML, PRKD1, SMG6, PDXDC1, TLE4, MEF2C, NCR3LG1, KDM3B, MFAP3, MLXIP, IGSF9B, EIF2S2, FOXO3, TRPS1, BNIPL, SP4, OLA1, BDNF, PLA2G15, TTC12, KYAT1, FUT2, ACE, CSTPP1, VRK2, SYNDIG1L, FAM47E, FAM184A, CADM1, SOX5, ITGAL, BANK1, GIGYF2, RBX1, MDFIC2, CHRNA5, FXR1, DERL2, FSHB, SLC2A2, GRID1, TRAF3, ZNF664, EFR3B, KLF16, SKAP1, ZNHIT3, TCF20, ITIH1, ZCCHC8, SPAG16, GLCE, DYNC1I2, SLC68A1, PTK2B, SRPK2, EFNA5, SFXN2, PLCL2, ELAVL4, MYO16, EXOG, KCNN3, SLC35G2, MAPK1, TCTN1, INPP4B, RPTOR, LGSN, NT5C2, RAB27B, ZNF804A, DPYSL5, UNC79, BCL11B, LY75, CPNE8, MSRA, CBLN1, UBE2D3, PMS2, RUNX1T1

Column: 12864_2022_8766_MOESM1_ESM.xlsx-Table_S4_1-Unnamed_5
Caption: linked to SCZ and cardiometabolic traits. We estimated local genetic covariance and correlations in **1**  Additional file 1. Supplementary Tables
Genes (14): SLC39A8, PCCB, C12orf42, ATG13, C6orf15, PDE4B, FUT2, YJEFN3, RBKS, RAI1, PPP2R3A, PPARG, HCN1, ZNF664-RFLNA

Column: 12864_2022_8766_MOESM1_ESM.xlsx-Table_S5-Unnamed_1
Caption: linked to SCZ and cardiometabolic traits. We estimated local genetic covariance and correlations in **1**  Additional file 1. Supplementary Tables
Genes (60): LY75, FOXP1, NCAM1, BDNF, SEMA6D, SLC2A2, EIF2S2, PMS2, FOXO3, PRR20B, CNTN2, DMXL2, TLE4, EFCAB6, RAB27B, FAM47E, BNIPL, DNAJC11, CPNE8, RPTOR, DPYSL5, DYNC1I2, UBE2D3, EFR3B, SNX4, KLF16, PDXDC1, TRAF3, FXR1, SPHKAP, AKT3, ZNHIT3, MFAP3, MAPK1, ZCCHC8, GATAD2A, MYO16, SRPK2, CADM1, FAM184A, GIGYF2, POC5, ZNF804A, TRPS1, PRKD1, SOX5, NCR3LG1, SPAG16, ACE, ERBB4, KLC1, CNOT1, ELAVL4, MSRA, OPCML, LGSN, GRID1, SMG6, EXOG, ACYP2

Column: 12864_2022_8766_MOESM1_ESM.xlsx-Table_S6-Unnamed_1
Caption: linked to SCZ and cardiometabolic traits. We estimated local genetic covariance and correlations in **1**  Additional file 1. Supplementary Tables
Genes (60): SGCD, TCF20, ITGAL, CAMKK2, GLCE, ANKS1B, ITIH1, BCL11B, SYNDIG1L, SLC39A8, ZNF664, CBLN1, SATB2, SPDYA, CALN1, KDM3B, PLA2G15, RTN4RL1, UNC79, BANK1, CACNG3, OLA1, DERL2, ARFGAP2, UBQLN4, INPP4B, VRK2, SP4, FUT2, SNX19, AKAP6, SACK1B, CHRNA5, MEF2C, RBX1, MAP2K5, TCTN1, MACROD1, MLXIP, SLC68A1, RAI1, NT5C2, RUNX1T1, KYAT1, SLC35G2, PTK2B, EFNA5, TSNARE1, FSHB, SFXN2, KCNN3, TTC12, ZSWIM6, INO80E, IGSF9B, PLCL2, MDFIC2, CSTPP1, SKAP1, PTBP2

Column: 12864_2022_8766_MOESM1_ESM.xlsx-Table_S7-Unnamed_1
Caption: linked to SCZ and cardiometabolic traits. We estimated local genetic covariance and correlations in **1**  Additional file 1. Supplementary Tables
Genes (7): SLC39A8, HCN1, PPP2R3A, RBKS, RAI1, FUT2, PPARG

Column: 12864_2022_8766_MOESM1_ESM.xlsx-Table_S8-Unnamed_1
Caption: linked to SCZ and cardiometabolic traits. We estimated local genetic covariance and correlations in **1**  Additional file 1. Supplementary Tables
Genes (7): YJEFN3, ATG13, PCCB, C6orf15, ZNF664-RFLNA, PDE4B, C12orf42

Column: 12864_2022_8766_MOESM1_ESM.xlsx-Table_S25-Unnamed_5
Caption: linked to SCZ and cardiometabolic traits. We estimated local genetic covariance and correlations in **1**  Additional file 1. Supplementary Tables
Genes (336): MPPED2, RBM6, RCN1, MFAP2, GAB2, CPSF6, RTN1, LONRF2, HEG1, GON4L, POU6F1, STK24, SOCS5, PNPLA2, MACROD1, GFPT1, PMS2, PAM, TRIM29, CHFR, OPCML, SLC35G2, HTR1A, KLF16, TGFBRAP1, KSR2, SWI5, PARD3B, SPOCK1, SNX19, CHRNA5, UBQLN4, CPEB3, TRAF3, PPARG, AGAP1, ALCAM, MCTP1, NCAM1, DYNC1I2, PAFAH1B2, RBX1, PLPP4, MGA, HSD17B4, ANKRD28, PLA2G15, MRAS, PLEKHA5, NEK6, SYNDIG1L, ARHGEF26, CWC27, RSU1, EHMT1, SEC16B, GALC, FAM47E, UBASH3B, ZNF385D, MYBPC3, ESRRA, MALRD1, BRINP2, RBMS2, ABCG2, DCST2, ANAPC4, S100PBP, DNAJC11, VIT, LARS2, SSR3, PCDH7, SNX4, CHD1, GPR26, PRKG1, EFCAB6, SHTN1, CPNE4, ZCCHC7, LSAMP, B3GAT1, GADD45G, NR4A2, MAML3, LRMDA, UNC5C, CALN1, REEP3, FIBCD1, BNIPL, ITIH1, MSRA, HIF1AN, HBEGF, LMOD1, TRIM66, PIK3C2G, TCTN1, HS6ST3, EXOG, NRXN3, FBXO36, HACD2, FBXL17, UBXN7, LRP1B, DLG2, AMIGO2, NTRK2, POU2F1, ALPK1, GBE1, NADK, NRG3, PDZRN4, WSCD2, PCGF5, ACYP2, ZNF608, CSTPP1, UNC79, HECTD4, BCL11B, PRKD1, CPS1, SLIT2, CADPS, BNC2, KCNIP4, XXYLT1, ARAP1, CAMKMT, TEX29, SPDYA, MFAP3, CPNE8, LINGO2, VGLL4, PPP1CB, KDM3B, EBF1, COL16A1, KLF3, RSRC1, TCF7L2, ZBTB35, PLCL1, CEP120, SOX5, MITF, SFXN2, RBMS1, COMMD10, EHBP1, ROBO2, PTK2B, PPP6R3, SACK1B, DMXL2, RERE, ZCCHC8, DPF3, PELI2, TOPAZ1, RPS6KA5, SCAMP1, LY75, P2RX4, ANAPC10, KMT2D, PKP4, APC, C12orf42, FLT3, RBM19, NLGN1, ASPM, NUP210, ELP3, ARHGAP15, HSD17B12, RTN4RL1, ANKS1B, PTPRG, RANBP17, GABRB3, RTN4, CACNB2, CCER1, BCDIN3D, CNNM2, GALNT16, NRXN1, OTOL1, YEATS2, EFNA5, BASP1, LGSN, RGS12, CADM1, AKT3, PDE4D, CACNA1D, PCBP2, SLC68A1, ZC3H11B, SPATA18, ERC2, ERBB4, ACTR1B, MAP4, ACVR2B, SPHKAP, COBLL1, CDH9, LMX1B, WNK1, BMAL1, PJA2, SLC10A7, SMCO4, NSUN3, MTIF3, GRID1, ZNHIT3, ARSJ, SSBP2, FOXP1, ARPP21, ZBTB20, SCARB2, KYAT1, MLXIP, MAPK1, TENM2, CRTAC1, ADK, PPP2R5C, CADM2, INPP4B, ZDBF2, SCN2A, HIVEP1, ZNF512, OTUD7A, CCSER1, VRK2, LYZL4, TCF20, KYNU, INO80E, ERBB3, SEMA6D, UBE2R2, TRPM3, CCDC85A, JAKMIP3, ULK4, USP47, SMG6, TSKU, RAP2A, FOXO3, HINT1, TLE4, PDS5B, LMO7, STAG1, ARFGAP2, MAP3K19, FGFR4, ZSWIM6, MARK3, RBMS3, HYOU1, CGGBP1, JADE2, FIGN, RABGAP1L, BRINP3, KCTD8, CHORDC1, ETV5, FHIT, GRID2, FSTL5, CLIP1, CAMKK2, PSD4, EPHB1, SLC41A1, EFR3B, ZRANB1, KIT, CD47, KDM1A, PTPRN, CACNA1C, ISCA1, CBLN1, SLC2A2, GIGYF2, MTOR, PFKFB4, HMGB1, CCND1, BBX, CERT1, DPYSL5, NTM, FBXO33, CAMTA1, PRRC2C, SYT14, RPTOR, GYPA, CFL1, CTNNA2, OLA1, EIF2S2, LCORL, ANKRD26, MAST4, NCR3LG1, CBX5, RASA2, GPC1, KCNK3, TTC34, PPTC7, AKAP6, CACNG3, KCNMA1

Column: 12864_2022_Article_8766.nxml--ANNOVAR
Caption: as the maximum of two conditional FDR statistics for a specific SNP. In total, **1**  Novel shared genes reaching statistical significance between SCZ and cardiovascular risk traits (BMI and TG) (conjFDR ≤ 0.05)DERL2SNX4LY75EFCAB6GeneHCN1C6orf15
Genes (6): C6orf15, SNX4, DERL2, LY75, HCN1, EFCAB6
